Gene lists read by software from the paper's tables and supplementary files (Rummagene). Names were converted to human gene symbols, whatever the organism studied; row order is not kept.

Genes (73): ABCC8, ACE, AKT2, APPL1, AQP2, AVP, AVPR2, BLK, CAPN10, CCR5, CD151, CEL, CFHR5, COL4A1, COL4A2, CTLA4, DNAJC3, ENPP1, EPO, FOXC2, GCK, GLIS3, GPD2, HFE, HGF, HMGA1, HNF1A, HNF1B, HNF4A, IAPP, IER3IP1, IFIH1, IGF2BP2, IL1RN, IL2RA, IL6, INS, INSR, IRS1, IRS2, ITPR3, KCNJ11, KLF11, LIPC, LIPH, MAFA, MAPK8IP1, MIA3, MTNR1B, NEUROD1, PAX4, PDX1, PON1, PPARG, PTPN22, RETN, SLC2A2, SLC30A8, SLC41A1, SOD2, SPINK1, SPRY2, SUMO4, TAGAP, TBC1D4, TCF4, TCF7L2, UCP3, VEGFA, WFS1, XPNPEP3, YIPF5, ZFP57
Column: Table_2.xlsx-OMIM_genemap-Supplementary_2_A_Disease_Targets-OMIM_genemap
Caption: screened out by mass spectrometry ( Supplementary 1 ) and network pharmacology analysis ( **Supplementary 2A**)  Click here for additional data file

Genes (37): ABCB1, ABCB11, ABCC2, ABCG2, ACE, AGTR1, ALB, BCHE, CES1, CYP2C19, CYP2C8, CYP2C9, CYP3A4, JUN, LTA4H, MMP2, MTHFR, ORM1, PPARG, SFRP4, SLC15A1, SLC15A2, SLC22A6, SLC22A7, SLC22A8, SLC2A9, SLC5A2, SLCO1A2, SLCO1B1, SLCO1B3, UGT1A1, UGT1A10, UGT1A3, UGT1A9, UGT2B17, UGT2B4, UGT2B7
Column: Table_2.xlsx-Drug_Bank-Supplementary_2_A_Disease_Targets-Drug_Bank
Caption: screened out by mass spectrometry ( Supplementary 1 ) and network pharmacology analysis ( **Supplementary 2A**)  Click here for additional data file

Genes (785): ABCA1, ABCB4, ABCC8, ABCG1, ABCG5, ABCG8, ACACB, ACADS, ACE, ACE2, ACHE, ACP1, ACTN4, ADA, ADA2, ADAMTS13, ADAMTS9, ADD1, ADIPOQ, ADIPOR1, ADIPOR2, ADM, ADRB1, ADRB2, ADRB3, AGER, AGT, AGTR1, AGTR2, AHI1, AHSG, AIRE, AKR1B1, AKT1, AKT2, ALAD, ALB, ALDH2, ALMS1, ALOX12, ALOX5, AMBP, ANGPT1, ANGPT2, ANGPTL3, ANGPTL4, ANGPTL6, ANGPTL8, ANXA5, AOC3, APLN, APOA1, APOA2, APOA4, APOA5, APOB, APOC2, APOC3, APOE, APOL1, APOM, APPL1, APRT, AQP2, AR, ARAP1, ARG1, ARL3, ARL6, ATF6, ATM, ATP2A2, ATRIP, AVP, AVPR2, AXL, AZGP1, B2M, BAIAP2L1, BAZ1B, BBIP1, BBS1, BBS10, BBS12, BBS2, BBS4, BBS5, BBS7, BBS9, BCHE, BCL2, BCL7B, BDKRB2, BDNF, BGLAP, BLK, BMP2, BMP4, BMP6, BMP7, BRAF, BSND, BTNL2, BUD23, C12orf43, C1GALT1, C1QTNF3, C3, C4A, CALCA, CAMK1D, CAPN10, CARS1, CASP1, CASP3, CASP8, CASP9, CASR, CAT, CAV1, CBS, CC2D2A, CCK, CCL2, CCL3, CCL5, CCN2, CCND1, CCR2, CCR5, CCR6, CD14, CD151, CD163, CD28, CD2AP, CD34, CD36, CD38, CD4, CD40, CD40LG, CD63, CD79A, CDC123, CDK4, CDKAL1, CDKN1C, CDKN2A, CDKN2B, CDKN3, CEL, CELA3B, CEP104, CEP19, CEP290, CETP, CFAP418, CFB, CFH, CFHR1, CFHR2, CFHR5, CFP, CFTR, CHGA, CHI3L1, CISD2, CLCNKA, CLCNKB, CLIP2, CLU, CNDP1, CNR1, COG2, COL4A1, COL4A2, COL4A3, COL4A4, COL4A5, COL4A6, COMT, COQ2, CP, CPE, CPT1A, CPT2, CREB1, CRH, CRP, CRYAA, CS, CSN2, CST3, CTLA4, CTNNB1, CTNS, CUBN, CX3CR1, CXCL10, CXCL12, CXCL8, CYBA, CYP11B2, CYP19A1, CYP1A1, CYP1A2, CYP21A2, CYP27B1, CYP2C19, CYP2C9, CYP2D6, CYP3A4, DDAH2, DDIT3, DLK1, DNAJC3, DNAJC30, DPP4, DRD2, DUSP2, DUSP29, EBF3, EDN1, EDNRA, EGF, EGFR, EIF4H, ELANE, ELMO1, ELN, ENG, ENHO, ENPP1, EP300, EPO, ESR1, F2, F3, F5, F8, FABP1, FABP2, FABP3, FABP4, FABP5, FAM167A, FAS, FASLG, FASN, FBN1, FCGR2A, FGA, FGF2, FGF21, FGF23, FGF8, FGFR1, FKBP6, FLT1, FN1, FNDC5, FOS, FOXA2, FOXC2, FOXO1, FOXO3, FOXP3, FRMD3, FTO, G6PC1, G6PC2, G6PD, GAD1, GAD2, GAPDH, GAST, GATA3, GATA4, GATA6, GC, GCG, GCK, GCKR, GDF15, GDNF, GFAP, GFPT1, GGT1, GH1, GHR, GHRL, GHSR, GIP, GIPR, GJA1, GJB2, GLA, GLIS3, GLO1, GLP1R, GNAS, GNB3, GP1BA, GPD2, GPT, GPX1, GPX3, GRB10, GREM1, GSK3B, GSR, GSTM1, GSTP1, GSTT1, GTF2I, GTF2IRD1, GTF2IRD2, GYS1, GZMB, H6PD, HAMP, HAVCR1, HBA1, HBB, HERC2, HFE, HGF, HHEX, HIF1A, HK2, HLA-A, HLA-B, HLA-DMA, HLA-DMB, HLA-DPA1, HLA-DPB1, HLA-DQA1, HLA-DQB1, HLA-DRB1, HMGA2, HMGB1, HMGCR, HMOX1, HNF1A, HNF1B, HNF4A, HNF4G, HP, HPRT1, HPSE, HSD11B2, HSPA4, HSPA5, HSPD1, IAPP, ICA1, ICAM1, ICOSLG, IFIH1, IFNG, IFT140, IFT172, IFT27, IFT88, IGF1, IGF1R, IGF2, IGF2BP2, IGF2R, IGFBP1, IGFBP2, IGFBP3, IGFBP7, IL10, IL13, IL15, IL17A, IL18, IL18BP, IL1A, IL1B, IL1R1, IL1RN, IL2, IL2RA, IL2RB, IL4, IL6, IL6R, INF2, INPPL1, INS, INS-IGF2, INSR, IRAK1, IRS1, IRS2, ISL1, ITGA2, ITGA2B, ITGAM, ITGB3, ITLN1, ITPR3, JAK1, JAZF1, JUN, KCNJ1, KCNJ10, KCNJ11, KCNQ1, KDR, KIF7, KL, KLF11, KLF14, KNG1, KRAS, LCAT, LCN2, LDHA, LEP, LEPR, LGALS3, LHX1, LIG4, LIMK1, LIPC, LMNA, LMX1B, LPA, LPL, LRBA, LRP1, LRP2, LRP5, LTA, LYZ, MAFB, MAPK1, MAPK10, MAPK14, MAPK8, MBL2, MC4R, MED13L, MEFV, MEN1, MERTK, MEST, MET, METTL27, MFN2, MGAM, MIA3, MIF, MKKS, MKS1, MLKL, MLXIPL, MME, MMP1, MMP14, MMP2, MMP3, MMP8, MMP9, MPO, MST1, MSTN, MT-ATP6, MT-CO1, MT-CO2, MT-CO3, MT-ND1, MT-ND4, MT-ND5, MT-ND6, MTHFR, MTNR1B, MTOR, MTTP, MUC1, MYD88, MYH9, MYO7A, NAGLU, NAMPT, NCF1, NEUROD1, NEUROG3, NFE2L2, NFKB1, NGF, NKX2-2, NKX6-1, NLRP3, NOD2, NOS1, NOS2, NOS3, NOTCH2, NOTCH3, NOX1, NPHP1, NPHP3, NPHP4, NPHS1, NPHS2, NPPA, NPPB, NPY, NQO1, NR1H2, NR1H3, NR3C1, NR3C2, NR5A1, NRP1, NTS, NUP107, OFD1, OGA, OGG1, OLR1, ONECUT1, OTX2, OXT, PAPPA, PARK7, PARP1, PAX2, PAX4, PAX6, PBX1, PCBD1, PCK1, PCK2, PCNT, PCSK1, PCSK2, PCSK9, PDCD1, PDE11A, PDE5A, PDGFB, PDGFRB, PDP1, PDX1, PEA15, PECAM1, PF4, PGF, PIGR, PIK3C2A, PIK3CA, PIK3CG, PIK3R1, PKD1, PKD2, PKHD1, PKLR, PLA2G1B, PLA2G2A, PLA2G7, PLA2R1, PLAGL1, PLAT, PLG, PNLIP, PNPLA2, PODXL, POLD1, POLG, PON1, PON2, PPARA, PPARD, PPARG, PPARGC1A, PPIA, PPP1R3B, PPY, PRKAA2, PRKAB1, PRKACA, PRKAG2, PRKAR1A, PRKCB, PRKCD, PRKCZ, PRL, PROM1, PRPS1, PRSS1, PRSS2, PRTN3, PSMB8, PSMD9, PTCH1, PTEN, PTF1A, PTGDS, PTGS1, PTGS2, PTH, PTPN1, PTPN2, PTPN22, PTPN3, PTPRC, PTPRN, PTX3, RAC1, RARRES2, RBP4, REG1A, REN, RETN, RFC2, RFX6, RHO, RHOA, ROBO2, RPGRIP1L, RPS27A, RPS6KB1, RTL1, SAA1, SCARB1, SCARB2, SCGB1A1, SCT, SDCCAG8, SDHB, SEC61A1, SELE, SELENOS, SELL, SELP, SERPINA1, SERPINA12, SERPINA3, SERPINB7, SERPINC1, SERPINE1, SERPINF1, SGK1, SH2B3, SHBG, SHC1, SHH, SIM1, SIRT1, SIRT6, SLC12A1, SLC12A3, SLC17A5, SLC19A2, SLC22A1, SLC22A2, SLC2A1, SLC2A2, SLC2A3, SLC2A4, SLC2A9, SLC30A10, SLC30A8, SLC30A9, SLC41A1, SLC5A1, SLC5A2, SLC9B1, SLPI, SMAD2, SMAD3, SMAD4, SMARCAL1, SNRPN, SOCS1, SOCS3, SOD1, SOD2, SOD3, SORD, SOX2, SP1, SPINK1, SPP1, SPRY2, SRC, SREBF1, SSBP1, SST, ST3GAL4, STAT1, STAT3, STAT5B, STUB1, STX1A, STYX, SUFU, SUMO4, SURF1, SYNPO, TAB2, TAP1, TAP2, TBL2, TCF4, TCF7L2, TEK, TERT, TF, TFR2, TFRC, TG, TGFB1, TGFB2, TGFBI, TGIF1, TH, THBD, THBS1, TIMP1, TIMP2, TIMP3, TKT, TLR2, TLR3, TLR4, TLR9, TMEM270, TMEM67, TNF, TNFRSF11B, TNFRSF1A, TNFRSF1B, TNFRSF25, TNFSF10, TNFSF11, TNNI3, TP53, TPO, TRAF6, TRB, TREX1, TRIB3, TRPC6, TRPV1, TRPV4, TSC1, TSC2, TSC22D1, TSPAN8, TTC21B, TTC8, TTR, TXNIP, UBD, UCP1, UCP2, UCP3, UMOD, USF1, UTS2, VCAM1, VDR, VEGFA, VIPAS39, VPS33B, VPS37D, VTN, VWF, WDPCP, WDR19, WFS1, WRN, WT1, XBP1, XDH, XPNPEP3, ZFP57, ZMPSTE24
Column: Table_2.xlsx-Gene_Cards-Supplementary_2_A_Disease_Targets-Gene_Cards
Caption: screened out by mass spectrometry ( Supplementary 1 ) and network pharmacology analysis ( **Supplementary 2A**)  Click here for additional data file

Genes (201): ACE, ACE2, ACTB, ACVR1, ADIPOQ, ADORA1, AGER, AGT, AGTR1, AGTR2, AKR1B1, AKT1, ALB, ALPK1, AOC3, APOE, APOL1, ATP5F1B, AXL, AZIN1, BDNF, BECN1, BMP7, C3, C5, CAPN10, CASP12, CASP3, CASP7, CASP8, CASP9, CAT, CCL2, CCL20, CCN2, CCNE1, CD36, CD38, CDKN1A, CDKN1B, CFL1, CHN2, CLU, CNDP1, CNDP2, COL1A1, COL4A1, CREB1, CST3, CTNNB1, CUBN, CYP19A1, DECR1, DGKH, DKK1, DPP4, DRG1, EDNRA, ELMO1, ENOX1, EP300, EPAS1, ERRFI1, ESR1, FAS, FGF21, FGF23, FN1, FOXO1, G6PD, GABPA, GAS6, GHR, GLP1R, GPR158, GRK2, GRK3, GRK4, GRK6, GSK3B, GSR, GUCY1A1, HAS2, HAVCR1, HDAC2, HDAC4, HDAC5, HIF1A, HMOX1, HNF1A, HNF4A, HSPA5, HSPB1, HTR2A, ICAM1, IGF1, IGF1R, IGF2, IL10, IL18, IL1B, IL6, INS, ITPR1, JAK1, JAK2, KCNH7, KDR, KEAP1, KL, KLK1, LAMB2, LARGE1, LCN2, LEPR, LIMK2, MBL2, MDK, MFN2, MLLT3, MMP2, MMP9, MMRN1, MTHFR, MTOR, MYCN, MYH9, NAV3, NDUFS3, NFE2L2, NLRP3, NOS1, NOS3, NOX4, NPPA, NQO1, NR3C2, NTRK2, PAX2, PDE3A, PIK3CA, PIK3CB, PIK3CD, PIK3CG, PLAU, PON1, PPARG, PPARGC1A, PRKCB, PRKCE, PRMT1, PROS1, PTEN, PTGS2, PTPN11, RAPGEF5, RELA, REN, RNF185, SASH1, SELP, SERPINE1, SERPINF1, SFI1, SIRT1, SLC2A1, SLC30A8, SLC5A2, SMAD6, SOD2, SORBS1, SPARC, SPP1, SREBF1, ST3GAL4, STAT3, TBC1D31, TF, TGFB1, TGFBI, TGFBR2, TGIF1, TIMP2, TINAG, TLR4, TNF, TNFAIP1, TP53, TRIP10, TRPC1, TRPC6, TXNIP, UTS2, UTS2R, VCAM1, VDAC1, VDAC2, VDR, VEGFA, VTN, XDH
Column: Table_2.xlsx-Disgenet-Supplementary_2_A_Disease_Targets-Disgenet
Caption: screened out by mass spectrometry ( Supplementary 1 ) and network pharmacology analysis ( **Supplementary 2A**)  Click here for additional data file

Genes (897): ABCA1, ABCB1, ABCB11, ABCB4, ABCC2, ABCC8, ABCG1, ABCG2, ABCG5, ABCG8, ACACB, ACADS, ACE, ACE2, ACHE, ACP1, ACTB, ACTN4, ACVR1, ADA, ADA2, ADAMTS13, ADAMTS9, ADD1, ADIPOQ, ADIPOR1, ADIPOR2, ADM, ADORA1, ADRB1, ADRB2, ADRB3, AGER, AGT, AGTR1, AGTR2, AHI1, AHSG, AIRE, AKR1B1, AKT1, AKT2, ALAD, ALB, ALDH2, ALMS1, ALOX12, ALOX5, ALPK1, AMBP, ANGPT1, ANGPT2, ANGPTL3, ANGPTL4, ANGPTL6, ANGPTL8, ANXA5, AOC3, APLN, APOA1, APOA2, APOA4, APOA5, APOB, APOC2, APOC3, APOE, APOL1, APOM, APPL1, APRT, AQP2, AR, ARAP1, ARG1, ARL3, ARL6, ATF6, ATM, ATP2A2, ATP5F1B, ATRIP, AVP, AVPR2, AXL, AZGP1, AZIN1, B2M, BAIAP2L1, BAZ1B, BBIP1, BBS1, BBS10, BBS12, BBS2, BBS4, BBS5, BBS7, BBS9, BCHE, BCL2, BCL7B, BDKRB2, BDNF, BECN1, BGLAP, BLK, BMP2, BMP4, BMP6, BMP7, BRAF, BSND, BTNL2, BUD23, C12orf43, C1GALT1, C1QTNF3, C3, C4A, C5, CALCA, CAMK1D, CAPN10, CARS1, CASP1, CASP12, CASP3, CASP7, CASP8, CASP9, CASR, CAT, CAV1, CBS, CC2D2A, CCK, CCL2, CCL20, CCL3, CCL5, CCN2, CCND1, CCNE1, CCR2, CCR5, CCR6, CD14, CD151, CD163, CD28, CD2AP, CD34, CD36, CD38, CD4, CD40, CD40LG, CD63, CD79A, CDC123, CDK4, CDKAL1, CDKN1A, CDKN1B, CDKN1C, CDKN2A, CDKN2B, CDKN3, CEL, CELA3B, CEP104, CEP19, CEP290, CES1, CETP, CFAP418, CFB, CFH, CFHR1, CFHR2, CFHR5, CFL1, CFP, CFTR, CHGA, CHI3L1, CHN2, CISD2, CLCNKA, CLCNKB, CLIP2, CLU, CNDP1, CNDP2, CNR1, COG2, COL1A1, COL4A1, COL4A2, COL4A3, COL4A4, COL4A5, COL4A6, COMT, COQ2, CP, CPE, CPT1A, CPT2, CREB1, CRH, CRP, CRYAA, CS, CSN2, CST3, CTLA4, CTNNB1, CTNS, CUBN, CX3CR1, CXCL10, CXCL12, CXCL8, CYBA, CYP11B2, CYP19A1, CYP1A1, CYP1A2, CYP21A2, CYP27B1, CYP2C19, CYP2C8, CYP2C9, CYP2D6, CYP3A4, DDAH2, DDIT3, DECR1, DGKH, DKK1, DLK1, DNAJC3, DNAJC30, DPP4, DRD2, DRG1, DUSP2, DUSP29, EBF3, EDN1, EDNRA, EGF, EGFR, EIF4H, ELANE, ELMO1, ELN, ENG, ENHO, ENOX1, ENPP1, EP300, EPAS1, EPO, ERRFI1, ESR1, F2, F3, F5, F8, FABP1, FABP2, FABP3, FABP4, FABP5, FAM167A, FAS, FASLG, FASN, FBN1, FCGR2A, FGA, FGF2, FGF21, FGF23, FGF8, FGFR1, FKBP6, FLT1, FN1, FNDC5, FOS, FOXA2, FOXC2, FOXO1, FOXO3, FOXP3, FRMD3, FTO, G6PC1, G6PC2, G6PD, GABPA, GAD1, GAD2, GAPDH, GAS6, GAST, GATA3, GATA4, GATA6, GC, GCG, GCK, GCKR, GDF15, GDNF, GFAP, GFPT1, GGT1, GH1, GHR, GHRL, GHSR, GIP, GIPR, GJA1, GJB2, GLA, GLIS3, GLO1, GLP1R, GNAS, GNB3, GP1BA, GPD2, GPR158, GPT, GPX1, GPX3, GRB10, GREM1, GRK2, GRK3, GRK4, GRK6, GSK3B, GSR, GSTM1, GSTP1, GSTT1, GTF2I, GTF2IRD1, GTF2IRD2, GUCY1A1, GYS1, GZMB, H6PD, HAMP, HAS2, HAVCR1, HBA1, HBB, HDAC2, HDAC4, HDAC5, HERC2, HFE, HGF, HHEX, HIF1A, HK2, HLA-A, HLA-B, HLA-DMA, HLA-DMB, HLA-DPA1, HLA-DPB1, HLA-DQA1, HLA-DQB1, HLA-DRB1, HMGA1, HMGA2, HMGB1, HMGCR, HMOX1, HNF1A, HNF1B, HNF4A, HNF4G, HP, HPRT1, HPSE, HSD11B2, HSPA4, HSPA5, HSPB1, HSPD1, HTR2A, IAPP, ICA1, ICAM1, ICOSLG, IER3IP1, IFIH1, IFNG, IFT140, IFT172, IFT27, IFT88, IGF1, IGF1R, IGF2, IGF2BP2, IGF2R, IGFBP1, IGFBP2, IGFBP3, IGFBP7, IL10, IL13, IL15, IL17A, IL18, IL18BP, IL1A, IL1B, IL1R1, IL1RN, IL2, IL2RA, IL2RB, IL4, IL6, IL6R, INF2, INPPL1, INS, INS-IGF2, INSR, IRAK1, IRS1, IRS2, ISL1, ITGA2, ITGA2B, ITGAM, ITGB3, ITLN1, ITPR1, ITPR3, JAK1, JAK2, JAZF1, JUN, KCNH7, KCNJ1, KCNJ10, KCNJ11, KCNQ1, KDR, KEAP1, KIF7, KL, KLF11, KLF14, KLK1, KNG1, KRAS, LAMB2, LARGE1, LCAT, LCN2, LDHA, LEP, LEPR, LGALS3, LHX1, LIG4, LIMK1, LIMK2, LIPC, LIPH, LMNA, LMX1B, LPA, LPL, LRBA, LRP1, LRP2, LRP5, LTA, LTA4H, LYZ, MAFA, MAFB, MAPK1, MAPK10, MAPK14, MAPK8, MAPK8IP1, MBL2, MC4R, MDK, MED13L, MEFV, MEN1, MERTK, MEST, MET, METTL27, MFN2, MGAM, MIA3, MIF, MKKS, MKS1, MLKL, MLLT3, MLXIPL, MME, MMP1, MMP14, MMP2, MMP3, MMP8, MMP9, MMRN1, MPO, MST1, MSTN, MT-ATP6, MT-CO1, MT-CO2, MT-CO3, MT-ND1, MT-ND4, MT-ND5, MT-ND6, MTHFR, MTNR1B, MTOR, MTTP, MUC1, MYCN, MYD88, MYH9, MYO7A, NAGLU, NAMPT, NAV3, NCF1, NDUFS3, NEUROD1, NEUROG3, NFE2L2, NFKB1, NGF, NKX2-2, NKX6-1, NLRP3, NOD2, NOS1, NOS2, NOS3, NOTCH2, NOTCH3, NOX1, NOX4, NPHP1, NPHP3, NPHP4, NPHS1, NPHS2, NPPA, NPPB, NPY, NQO1, NR1H2, NR1H3, NR3C1, NR3C2, NR5A1, NRP1, NTRK2, NTS, NUP107, OFD1, OGA, OGG1, OLR1, ONECUT1, ORM1, OTX2, OXT, PAPPA, PARK7, PARP1, PAX2, PAX4, PAX6, PBX1, PCBD1, PCK1, PCK2, PCNT, PCSK1, PCSK2, PCSK9, PDCD1, PDE11A, PDE3A, PDE5A, PDGFB, PDGFRB, PDP1, PDX1, PEA15, PECAM1, PF4, PGF, PIGR, PIK3C2A, PIK3CA, PIK3CB, PIK3CD, PIK3CG, PIK3R1, PKD1, PKD2, PKHD1, PKLR, PLA2G1B, PLA2G2A, PLA2G7, PLA2R1, PLAGL1, PLAT, PLAU, PLG, PNLIP, PNPLA2, PODXL, POLD1, POLG, PON1, PON2, PPARA, PPARD, PPARG, PPARGC1A, PPIA, PPP1R3B, PPY, PRKAA2, PRKAB1, PRKACA, PRKAG2, PRKAR1A, PRKCB, PRKCD, PRKCE, PRKCZ, PRL, PRMT1, PROM1, PROS1, PRPS1, PRSS1, PRSS2, PRTN3, PSMB8, PSMD9, PTCH1, PTEN, PTF1A, PTGDS, PTGS1, PTGS2, PTH, PTPN1, PTPN11, PTPN2, PTPN22, PTPN3, PTPRC, PTPRN, PTX3, RAC1, RAPGEF5, RARRES2, RBP4, REG1A, RELA, REN, RETN, RFC2, RFX6, RHO, RHOA, RNF185, ROBO2, RPGRIP1L, RPS27A, RPS6KB1, RTL1, SAA1, SASH1, SCARB1, SCARB2, SCGB1A1, SCT, SDCCAG8, SDHB, SEC61A1, SELE, SELENOS, SELL, SELP, SERPINA1, SERPINA12, SERPINA3, SERPINB7, SERPINC1, SERPINE1, SERPINF1, SFI1, SFRP4, SGK1, SH2B3, SHBG, SHC1, SHH, SIM1, SIRT1, SIRT6, SLC12A1, SLC12A3, SLC15A1, SLC15A2, SLC17A5, SLC19A2, SLC22A1, SLC22A2, SLC22A6, SLC22A7, SLC22A8, SLC2A1, SLC2A2, SLC2A3, SLC2A4, SLC2A9, SLC30A10, SLC30A8, SLC30A9, SLC41A1, SLC5A1, SLC5A2, SLC9B1, SLCO1A2, SLCO1B1, SLCO1B3, SLPI, SMAD2, SMAD3, SMAD4, SMAD6, SMARCAL1, SNRPN, SOCS1, SOCS3, SOD1, SOD2, SOD3, SORBS1, SORD, SOX2, SP1, SPARC, SPINK1, SPP1, SPRY2, SRC, SREBF1, SSBP1, SST, ST3GAL4, STAT1, STAT3, STAT5B, STUB1, STX1A, STYX, SUFU, SUMO4, SURF1, SYNPO, TAB2, TAGAP, TAP1, TAP2, TBC1D31, TBC1D4, TBL2, TCF4, TCF7L2, TEK, TERT, TF, TFR2, TFRC, TG, TGFB1, TGFB2, TGFBI, TGFBR2, TGIF1, TH, THBD, THBS1, TIMP1, TIMP2, TIMP3, TINAG, TKT, TLR2, TLR3, TLR4, TLR9, TMEM270, TMEM67, TNF, TNFAIP1, TNFRSF11B, TNFRSF1A, TNFRSF1B, TNFRSF25, TNFSF10, TNFSF11, TNNI3, TP53, TPO, TRAF6, TRB, TREX1, TRIB3, TRIP10, TRPC1, TRPC6, TRPV1, TRPV4, TSC1, TSC2, TSC22D1, TSPAN8, TTC21B, TTC8, TTR, TXNIP, UBD, UCP1, UCP2, UCP3, UGT1A1, UGT1A10, UGT1A3, UGT1A9, UGT2B17, UGT2B4, UGT2B7, UMOD, USF1, UTS2, UTS2R, VCAM1, VDAC1, VDAC2, VDR, VEGFA, VIPAS39, VPS33B, VPS37D, VTN, VWF, WDPCP, WDR19, WFS1, WRN, WT1, XBP1, XDH, XPNPEP3, YIPF5, ZFP57, ZMPSTE24
Column: Table_2.xlsx-Merging_of_four_databases-Supplementary_2_A_Disease_Targets-Merging_of_four_databases; Table_2.xlsx-De_duplication_after_merging_fo-Supplementary_2_A_Disease_Targets-De_duplication_after_merging_of_four_databases
Caption: screened out by mass spectrometry ( Supplementary 1 ) and network pharmacology analysis ( **Supplementary 2A**)  Click here for additional data file

Genes (219): ABAT, ABCC1, ABCG2, ACACA, ACHE, ACP3, ADCY2, ADIPOQ, ADRA1A, ADRA1B, ADRA1D, ADRB2, AHR, AHSA1, AKR1B1, AKR1C1, AKR1C3, AKT1, ALOX5, APOB, APP, AR, BAX, BCL2, BCL2L1, BIRC5, CA2, CALCR, CALM1, CASP3, CASP7, CASP8, CASP9, CAV1, CCL2, CCNA2, CCNB1, CCND1, CD40LG, CDK1, CDK2, CDK4, CDKN1A, CDKN2A, CES1, CHEK1, CHEK2, CHRM1, CHRM2, CHRM3, CHRM4, CHRM5, CHRNA7, CHUK, CLDN4, COL1A1, COL3A1, CRP, CTSD, CXCL10, CXCL11, CXCL2, CXCL8, CYP19A1, CYP1A1, CYP1A2, CYP1B1, CYP3A4, DCAF5, DIO1, DPEP1, DPP4, DRD5, DUOX2, E2F1, E2F2, ECE1, EDN1, EGF, EGFR, EIF6, ELK1, ERBB2, ESR1, ESR2, F10, F2, F3, F7, FASLG, FASN, FOS, GABRA1, GABRA2, GJA1, GOT1, GSK3B, GSR, GSTM1, GSTM2, GSTP1, HAS2, HERC5, HIF1A, HMGCR, HMOX1, HSF1, HSP90AB1, HSPA5, HSPB1, HTR2A, ICAM1, IFNG, IGFBP3, IKBKB, IL10, IL1A, IL1B, IL2, IL4, IL6, INSR, ITGB3, JUN, KCNH2, MAOB, MAPK1, MAPK10, MAPK14, MAPK8, MCL1, MDM2, MET, MGAM, MMP1, MMP13, MMP2, MMP3, MMP8, MMP9, MPO, MYC, NCF1, NCOA1, NCOA2, NFE2L2, NFKBIA, NOS2, NOS3, NPM1, NQO1, NR1I2, NR1I3, NUF2, ODC1, OPRD1, OPRM1, PARP1, PCNA, PDE3A, PGR, PIK3CG, PIM1, PLAT, PLAU, PLB1, POR, PPARA, PPARD, PPARG, PPP3CA, PRKACA, PRKCA, PRKCB, PRSS1, PSMD3, PTEN, PTGER3, PTGES, PTGS1, PTGS2, PTPN1, RAF1, RASA1, RASSF1, RB1, RELA, RUNX1T1, RUNX2, RXRA, RXRB, SCN5A, SELE, SERPINE1, SLC2A4, SLC6A2, SLC6A3, SLC6A4, SLPI, SOAT1, SOAT2, SOD1, SPP1, SREBF1, STAT1, STAT3, SULT1E1, TGFB1, THBD, TNF, TOP1, TOP2A, TP53, TYR, UGT1A1, VCAM1, VEGFA, XDH, XIAP
Column: Table_4.xlsx-All_component_targets-Supplementary_2_C_Final_Drug_Component_Targets-All_component_targets
Caption: Click here for additional data file

Genes (114): ABCG2, ACHE, ADIPOQ, ADRB2, AKR1B1, AKT1, ALOX5, APOB, AR, BCL2, CASP3, CASP7, CASP8, CASP9, CAV1, CCL2, CCND1, CD40LG, CDK4, CDKN1A, CDKN2A, CES1, COL1A1, CRP, CXCL10, CXCL8, CYP19A1, CYP1A1, CYP1A2, CYP3A4, DPP4, EDN1, EGF, EGFR, ESR1, F2, F3, FASLG, FASN, FOS, GJA1, GSK3B, GSR, GSTM1, GSTP1, HAS2, HIF1A, HMGCR, HMOX1, HSPA5, HSPB1, HTR2A, ICAM1, IFNG, IGFBP3, IL10, IL1A, IL1B, IL2, IL4, IL6, INSR, ITGB3, JUN, MAPK1, MAPK10, MAPK14, MAPK8, MET, MGAM, MMP1, MMP2, MMP3, MMP8, MMP9, MPO, NCF1, NFE2L2, NOS2, NOS3, NQO1, PARP1, PDE3A, PIK3CG, PLAT, PLAU, PPARA, PPARD, PPARG, PRKACA, PRKCB, PRSS1, PTEN, PTGS1, PTGS2, PTPN1, RELA, SELE, SERPINE1, SLC2A4, SLPI, SOD1, SPP1, SREBF1, STAT1, STAT3, TGFB1, THBD, TNF, TP53, UGT1A1, VCAM1, VEGFA, XDH
Column: Table_5.xlsx-Intersection-Supplementary_2_D_Intersection_of_TSWN_and_DN
Caption: 1  and 223 effective targets of TSWN as well as 1145 targets of **D**  Click here for additional data file

Paper: PMC9204479
